Paper: PMC11154143
Gene lists read by software from the paper's tables and supplementary files (Rummagene). Names were converted to human gene symbols, whatever the organism studied; row order is not kept.

Column: vdae072_suppl_supplementary_table.docx-0-Gene
Genes (12): ATM CCND2 GABRA6 IRS2 NSD1 PIK3CA PIK3CB SETD2 STAG2 STAT4 TERT TP53
